Paper: PMC12396419 (part 2 of 10)
Gene lists read by software from the paper's tables and supplementary files (Rummagene). Names were converted to human gene symbols, whatever the organism studied; row order is not kept.

Column: mmc3.xlsx-ATTR1-3-Gene_names
Genes (636): A2M, ABCB6, ABLIM1, ACAA2, ACADL, ACADM, ACADSB, ACADVL, ACAT1, ACO1, ACO2, ACOT13, ACOT9, ACSL1, ACTA1, ACTN1, ACTN2, ACTN4, ACTR2, ADAMTS1, ADPRHL1, AGL, AHNAK, AIFM1, AK1, AK2, AK3, AK4, AKR1A1, ALB, ALDH2, ALDH4A1, ALDH5A1, ALDH6A1, ALDH9A1, ALDOA, ALYREF, AMBP, ANKRD1, ANXA1, ANXA11, ANXA2, ANXA5, ANXA6, AOC3, APCS, APOA1, APOA4, APOE, APOO, ARHGDIA, ARPC3, ARPC4, ASAH1, ASPN, ATP1A1, ATP1B1, ATP2A2, ATP5F1A, ATP5F1B, ATP5F1C, ATP5F1D, ATP5IF1, ATP5ME, ATP5MF, ATP5MG, ATP5MK, ATP5PB, ATP5PD, ATP5PF, ATP5PO, B3GLCT, BANF1, BCAM, BCKDHA, BCKDK, BCL2L13, BDH1, BGN, BLVRB, C16orf96, C1QBP, C1QC, C3, C9, CA1, CALD1, CALU, CANX, CAP1, CAP2, CASQ2, CAT, CAV1, CAVIN1, CAVIN2, CAVIN4, CCDC7, CCT3, CDH13, CDH2, CDV3, CFB, CFHR1, CFHR5, CFL1, CFL2, CHCHD3, CISD1, CIT, CKB, CKM, CKMT2, CLIC1, CLTB, CLTC, CLU, CNDP2, CNN1, COA6, COL14A1, COL15A1, COL18A1, COL1A1, COL1A2, COL21A1, COL3A1, COL4A1, COL4A2, COL5A1, COL5A2, COL6A1, COL6A2, COL6A3, COL8A1, COQ10A, COQ6, COQ8A, COQ9, COX4I1, COX5A, COX5B, COX6B1, COX6C, COX7A1, COX7A2, COX7B, COXFA4, CPT1B, CRAT, CRIP2, CRYAB, CRYM, CS, CSRP3, CSTB, CTNNA1, CTNNA3, CTNNB1, CTSD, CTSG, CYB5R1, CYB5R3, CYC1, CYCS, DBI, DBN1, DCN, DCXR, DDAH1, DDOST, DDT, DECR1, DES, DGLUCY, DLAT, DLD, DLST, DMD, DNAJB4, DPYSL2, DSP, DSTN, DUSP3, DYNC1H1, ECH1, ECHS1, ECI1, ECI2, EEF1A2, EEF1D, EEF2, EHD2, EHD4, EIF5A, ELN, EMD, EMILIN1, ENO1, ENO2, ENO3, ERH, ESD, ETFA, ETFB, ETFDH, EZR, F13A1, F9, FABP3, FABP5, FAU, FBLN1, FBLN2, FBLN5, FBN1, FERMT3, FGA, FGB, FGG, FH, FHL1, FHL2, FIS1, FLNA, FLNC, FN1, FTH1, GAPDH, GBE1, GDI1, GLO1, GLRX5, GMEB1, GNAI2, GOT1, GOT2, GPD1L, GPD2, GPI, GRAMD4, GRHPR, GRPEL1, GSN, GSTK1, GSTO1, GSTP1, GUCY2D, GYG1, GYS1, H1-0, H1-5, H4C1, HADH, HADHA, HADHB, HAGH, HBA1, HBB, HBD, HEBP2, HECTD4, HIBADH, HIBCH, HIGD1A, HK1, HNRNPA2B1, HNRNPA3, HNRNPC, HNRNPDL, HNRNPK, HNRNPM, HNRNPR, HNRNPU, HP, HPSE2, HRC, HRG, HSD17B10, HSP90AA1, HSP90AB1, HSP90B1, HSPA5, HSPA6, HSPA8, HSPA9, HSPB1, HSPB2, HSPB3, HSPB6, HSPB7, HSPD1, HSPE1, HSPG2, IDH2, IDH3A, IDH3B, IKBIP, ILK, IMMT, ISOC1, ITGB1, ITIH1, ITIH4, JUP, KCNIP3, KGD4, KIF20B, KPNB1, KRT1, KRT10, KRT14, KRT16, KRT2, KRT5, KRT9, LAMA2, LAMA4, LAMA5, LAMB1, LAMB2, LAMC1, LAMTOR1, LASP1, LBP, LDB3, LDHA, LDHB, LGALS1, LGALS3BP, LMNA, LMNB2, LMO7, LONP1, LRPPRC, LTBP2, LUM, LYZ, MACROD1, MAOA, MAOB, MAP4, MB, MCCC1, MCCC2, MDH1, MDH2, ME2, MEIOC, MFAP4, MGST3, MIF, MLIP, MPC2, MSN, MT-ATP6, MT-CO2, MUSTN1, MXRA7, MYBPC3, MYH10, MYH11, MYH13, MYH3, MYH6, MYH7, MYH9, MYL2, MYL3, MYL4, MYL5, MYL6, MYOM1, MYOM2, MYOM3, MYOZ2, NDRG2, NDUFA10, NDUFA11, NDUFA12, NDUFA13, NDUFA2, NDUFA5, NDUFA6, NDUFA7, NDUFA8, NDUFA9, NDUFAB1, NDUFB10, NDUFB11, NDUFB3, NDUFB4, NDUFB6, NDUFB8, NDUFB9, NDUFC2, NDUFS1, NDUFS2, NDUFS3, NDUFS4, NDUFS5, NDUFS6, NDUFS7, NDUFS8, NDUFV1, NDUFV2, NEBL, NES, NID1, NID2, NIPSNAP2, NIPSNAP3B, NLRC5, NNT, NRAP, NSFL1C, NUCLEOLIN, OGDH, OGN, OPA1, OR6N2, OXCT1, P4HB, PAFAH1B2, PAICS, PALLD, PALMD, PARK7, PCBD2, PCBP1, PCCB, PCMT1, PCOLCE2, PDCD5, PDHA1, PDHB, PDHX, PDIA3, PDIA6, PDK2, PDLIM1, PDLIM5, PEBP1, PFKM, PFKP, PFN1, PGAM1, PGAM2, PGK1, PGM1, PGM5, PHB1, PHB2, PKM, PKP2, PLEC, PLG, PLIN4, PLN, POSTN, PPIA, PPIB, PPM1K, PPP1R12B, PPP1R12C, PPP2R1A, PRDX1, PRDX2, PRDX3, PRDX5, PRDX6, PRELP, PRKAR2A, PRKCSH, PRPH, PSAP, PSMA1, PSMA5, PSMA6, PSMB6, PSMC4, PSMC5, PSMD9, PTGDS, PTGES2, PTMA, PUS7, PYGB, PYGM, QDPR, QTRT1, RAB2A, RAB7A, RAN, RNH1, RPL11, RPL13, RPL14, RPL19, RPL24, RPL27, RPL27A, RPL29, RPL31, RPL35, RPL36, RPL4, RPL7, RPL7A, RPL8, RPLP0, RPLP2, RPN1, RPS13, RPS14, RPS16, RPS18, RPS19, RPS21, RPS28, RPS3, RPS3A, RPS4X, RPS9, RPSA, RRAS, RSU1, S100A1, S100A13, S100A6, SAMM50, SDHA, SDHB, SERPINA1, SERPINA3, SERPINB6, SERPINC1, SERPINE2, SFPQ, SGCA, SGCD, SGCG, SH3BGRL3, SIRT5, SLC16A7, SLC20A2, SLC25A11, SLC25A12, SLC25A13, SLC25A3, SLC25A4, SLC25A5, SLC4A1, SLMAP, SMPX, SOD1, SOD2, SORBS1, SORBS2, SPTAN1, SPTBN1, SRI, SRL, SRPX, STIP1, STOML2, SUCLA2, SUCLG1, SUCLG2, SYNM, SYNPO, SYNPO2, SYNPO2L, TAGLN, TAGLN2, TAX1BP3, TCAP, TEKT5, TF, TGFBI, TGM2, THBS1, TIMP3, TINAGL1, TLN1, TLN2, TMEM109, TMOD1, TMSB4X, TNNC1, TNNI3, TNNT2, TNS1, TNXB, TPI1, TPM1, TPM2, TPM3, TPM4, TRAP1, TST, TTN, TTR, TUBA4A, TUBA8, TUFM, TUFT1, TXN, UBA1, UBN2, UGP2, UNC45B, UQCR10, UQCRB, UQCRC1, UQCRC2, UQCRH, UQCRQ, VAMP3, VCAN, VCL, VCP, VDAC1, VDAC2, VIM, VTN, WDR1, XIRP1, XIRP2, YBX1, YBX3, YWHAB, YWHAE, YWHAG, YWHAQ, YWHAZ

Column: mmc3.xlsx-ATTR1-4-Gene_names
Genes (469): AAMDC, ABLIM1, ACAA2, ACADM, ACADVL, ACAT1, ACO2, ACOT9, ACSL1, ACTA1, ACTC1, ACTN1, ACTN2, ACTN4, AFG3L2, AGL, AIFM1, AK1, AK2, AK3, AK4, AKR1B1, ALB, ALDH2, ALDH4A1, ALDH5A1, ALDH6A1, ALDH7A1, ALDOA, ALDOC, ANKRD1, ANKRD2, ANXA1, ANXA11, ANXA5, ANXA6, APCS, APOA1, APOA4, APOE, APOOL, APPL1, ARHGAP44, ARL6IP5, ASAH1, ATP2A2, ATP5F1A, ATP5F1B, ATP5F1C, ATP5F1D, ATP5ME, ATP5MF, ATP5MG, ATP5PB, ATP5PD, ATP5PF, ATP5PO, ATXN7L2, BAG3, BCAT2, BDH1, BLVRB, C1QBP, C3, C3orf52, C9, CALML5, CANX, CAP2, CASQ2, CAV1, CAVIN1, CAVIN2, CDH13, CDH2, CHCHD3, CHMP2A, CISD1, CKB, CKM, CKMT2, CLTC, CLU, CMBL, COA3, COL15A1, COL18A1, COL1A2, COL4A2, COL6A1, COL6A2, COL6A3, COQ8A, COQ9, COX17, COX20, COX4I1, COX5A, COX5B, COX6B1, COX7A1, COX7A2, COXFA4, CPT1B, CRAT, CRIP2, CRYAB, CRYM, CS, CSRP3, CTNNA1, CTNNB1, CTSD, CYB5B, CYB5R1, CYB5R3, CYC1, CYCS, DCXR, DECR1, DES, DIABLO, DLAT, DLD, DLST, DMD, DNAJB6, DNM1L, DPYSL2, DSP, DUSP3, DYNC1H1, DYSF, ECH1, ECHS1, ECI1, ECI2, EEF1A2, EEF1D, EEF2, EHD2, EHD4, EIF4H, EMILIN1, ENO1, ENO3, ETFA, ETFB, ETFDH, EZR, FABP3, FABP5, FAM162A, FBN1, FGA, FGG, FH, FHL1, FHL2, FLNC, FN1, FTH1, GAPDH, GNB1, GOT1, GOT2, GPD1L, GPI, GPNMB, GPX3, GRAMD4, GSN, GSTK1, GSTM2, GSTP1, GYG1, GYS1, H4C1, HADH, HADHA, HADHB, HAGH, HBA1, HBB, HBD, HIBADH, HINT1, HINT2, HK1, HNRNPA2B1, HNRNPA3, HNRNPD, HNRNPK, HPSE2, HRC, HRG, HRNR, HSDL2, HSP90AA1, HSP90AB1, HSPA2, HSPA5, HSPA8, HSPA9, HSPB1, HSPB2, HSPB6, HSPB7, HSPD1, HSPE1, HSPG2, IDH2, IDH3A, IDH3B, IDH3G, IFT140, IMMT, ITGA7, IVD, JUP, KGD4, KIF20B, KRT1, KRT10, KRT14, KRT16, KRT2, KRT5, KRT9, LAMA2, LAMA5, LAMB2, LAMC1, LDB3, LDHB, LDHD, LETM1, LGALS1, LMNA, LMOD2, LONP1, LRPPRC, LUM, MACROD1, MAOB, MAP4, MB, MCCC1, MCCC2, MDH1, MDH2, ME2, MFGE8, MGST3, MIF, MLIP, MPC2, MT-CO1, MT-CO2, MTX2, MYBPC3, MYH13, MYH3, MYH6, MYH7, MYH8, MYH9, MYL2, MYL3, MYL4, MYL5, MYOM1, MYOM2, MYOM3, MYOZ2, NACA, NDUFA10, NDUFA12, NDUFA13, NDUFA2, NDUFA5, NDUFA6, NDUFA7, NDUFA8, NDUFA9, NDUFAB1, NDUFB1, NDUFB10, NDUFB11, NDUFB2, NDUFB4, NDUFB6, NDUFB8, NDUFB9, NDUFS1, NDUFS2, NDUFS3, NDUFS4, NDUFS5, NDUFS7, NDUFS8, NDUFV1, NDUFV2, NDUFV3, NEBL, NEFH, NES, NID1, NID2, NIPSNAP2, NLRX1, NNT, NRAP, OBSCN, OGDH, OPA1, OXCT1, P4HB, PARK7, PCMT1, PDHA1, PDHB, PDHX, PDIA3, PDLIM1, PDLIM3, PDLIM5, PEBP1, PERM1, PFKM, PGK1, PGM1, PGM5, PHB1, PHB2, PHPT1, PKM, PKP2, PLAT, PLEC, PLIN4, PMPCA, POLR3E, POSTN, PPIA, PPIF, PRDX2, PRDX3, PRDX5, PRDX6, PRELP, PSMA1, PSMA5, PSMA6, PSMD2, PTGDS, PYGB, PYGM, RDH13, RPL15, RPL18A, RPL24, RPL29, RPL7, RPS10, RPS14, RPS16, RPS18, RPS20, RPS25, RPS5, RPS8, RPSA, RSU1, S100A1, SAMM50, SAP18, SDHA, SDHB, SEC22B, SFPQ, SGCA, SGCB, SGCD, SH3RF2, SIRT5, SLC25A11, SLC25A12, SLC25A20, SLC25A3, SLC25A4, SLC25A5, SLC25A6, SLIRP, SLMAP, SMPX, SMYD1, SNTA1, SOD2, SORBS1, SORBS2, SPECC1, SPTAN1, SPTBN1, SRL, SSBP1, SSPN, STOML2, SUCLA2, SUCLG1, SUCLG2, SYNM, SYNPO, SYNPO2, SYNPO2L, SYVN1, TAPBP, TAX1BP3, TCAP, TGM2, TINAGL1, TJP1, TJP2, TLN1, TLN2, TMOD1, TMSB4X, TNNC1, TNNI3, TNNT2, TOMM70, TPI1, TPM1, TPM2, TPM3, TPP1, TRADD, TST, TTN, TTR, TUBA4A, TUBA8, TUBB, TUBB6, TUFM, TXN, UGP2, UQCR10, UQCRB, UQCRC1, UQCRC2, UQCRH, UQCRQ, VCL, VCP, VDAC1, VDAC2, VDAC3, VIM, VTN, WDR1, WNK2, XIRP1, XIRP2, YBX1, YWHAE, YWHAG, YWHAZ, ZYX

Column: mmc3.xlsx-ATTR1-5-Gene_names
Genes (574): AAMDC, ABLIM1, ACAA2, ACADM, ACADS, ACADSB, ACADVL, ACAT1, ACO1, ACO2, ACOT13, ACOT9, ACSL1, ACTA1, ACTC1, ACTN1, ACTN2, ACTN4, ADAMTS1, ADH5, ADPRHL1, AFG3L2, AHNAK, AHSG, AIFM1, AK1, AK2, AK3, AK4, ALB, ALDH1A1, ALDH2, ALDH5A1, ALDH6A1, ALDH7A1, ALDOA, ALDOC, AMBP, ANG, ANXA1, ANXA11, ANXA5, ANXA6, APCS, APOA1, APOA4, APOC3, APOE, APOH, APOO, APOOL, ASAH1, ASPN, ATP1B1, ATP2A2, ATP5F1A, ATP5F1B, ATP5F1C, ATP5F1D, ATP5IF1, ATP5ME, ATP5MF, ATP5MG, ATP5MK, ATP5PB, ATP5PD, ATP5PF, ATP5PO, BAG3, BCAM, BCKDHA, BGN, C1QB, C1QBP, C1QC, C3, C4B, C5, C8A, C8B, C8G, C9, CA1, CALD1, CANX, CAP1, CAPZB, CASQ2, CAT, CAV1, CAV2, CAVIN1, CAVIN2, CCT8, CD36, CD9, CDH1, CDH13, CDH2, CFH, CFHR1, CFHR2, CFHR5, CFL2, CHCHD3, CILP, CIP2A, CISD1, CIT, CKB, CKM, CKMT2, CLIC4, CLTB, CLTC, CLU, CNN1, COL12A1, COL14A1, COL15A1, COL18A1, COL1A1, COL1A2, COL3A1, COL4A2, COL6A1, COL6A2, COL6A3, COL6A6, COL8A1, COQ8A, COQ9, COX17, COX4I1, COX5A, COX5B, COX6A2, COX6B1, COX6C, COX7A1, COX7A2, COX7B, COXFA4, CPA3, CPB2, CPT1B, CPT2, CRAT, CRIP2, CRYAB, CRYM, CRYZ, CS, CSRP1, CSRP3, CSTB, CTNNA1, CTNNB1, CTSD, CTSZ, CYB5A, CYB5B, CYB5R1, CYB5R3, CYC1, CYCS, DAG1, DBI, DCHS2, DCN, DCXR, DECR1, DES, DGLUCY, DLAT, DLD, DLST, DMD, DPYSL2, DSP, DSTN, DYNC1H1, ECH1, ECHS1, ECI1, ECI2, EEF1A2, EEF1D, EEF2, EHBP1, EHD2, EHD4, ELN, EMILIN1, ENO1, ENO3, EPDR1, ESD, ETFA, ETFB, ETFDH, EZR, F9, FABP3, FABP4, FABP5, FAM162A, FAM186B, FBLN1, FBLN2, FBLN5, FBN1, FERMT2, FGA, FGB, FGG, FH, FHL1, FHL2, FLNA, FLNC, FN1, FTH1, FTL, FXYD1, GANAB, GAPDH, GCNT1, GLO1, GNAS, GNB1, GOT1, GOT2, GPC1, GPD1L, GPI, GPX3, GRHPR, GSN, GSTK1, GSTO1, GSTP1, GYG1, GYS1, H1-0, H4C1, HADH, HADHA, HADHB, HAGH, HBA1, HBB, HBD, HIBADH, HIBCH, HIGD1A, HK1, HNRNPA2B1, HNRNPA3, HNRNPK, HNRNPL, HNRNPU, HP, HPSE2, HRC, HRG, HRNR, HSD17B10, HSD17B4, HSDL2, HSP90AA1, HSP90AB1, HSP90B1, HSPA5, HSPA8, HSPA9, HSPB1, HSPB2, HSPB6, HSPB7, HSPB8, HSPD1, HSPE1, HSPG2, IARS2, IDH2, IDH3A, IDH3B, IGFALS, ILK, IMMT, ITGB1, ITIH1, ITIH2, JUP, KGD4, KRT1, KRT10, KRT9, LAMA2, LAMA4, LAMA5, LAMB1, LAMB2, LAMC1, LAP3, LBP, LDB3, LDHA, LDHB, LDHD, LGALS1, LGALS3, LGALS3BP, LMNA, LMNB2, LRPPRC, LUM, LYZ, MACROD1, MAOA, MAOB, MAP4, MB, MCCC1, MCCC2, MDH1, MDH2, MDK, ME2, MEIOC, MFAP5, MFN2, MGST3, MIF, MLIP, MPC2, MT-ATP6, MT-CO1, MT-CO2, MT-CO3, MT-CYB, MT-ND2, MT-ND4, MT-ND5, MTCH2, MTX2, MUSTN1, MYBPC3, MYH13, MYH3, MYH6, MYH7, MYL2, MYL3, MYL4, MYL5, MYL6, MYOM1, MYOM2, MYOM3, MYOZ2, NACA, NDUFA10, NDUFA11, NDUFA12, NDUFA13, NDUFA2, NDUFA5, NDUFA6, NDUFA7, NDUFA8, NDUFA9, NDUFAB1, NDUFB1, NDUFB10, NDUFB11, NDUFB3, NDUFB4, NDUFB5, NDUFB6, NDUFB7, NDUFB8, NDUFB9, NDUFC2, NDUFS1, NDUFS2, NDUFS3, NDUFS4, NDUFS5, NDUFS6, NDUFS7, NDUFS8, NDUFV1, NDUFV2, NDUFV3, NEBL, NID1, NID2, NIPSNAP2, NNT, NPEPPS, NTN1, OGDH, OGN, OLFML1, OLFML3, OPA1, OXCT1, P4HB, PARK7, PCMT1, PCOLCE2, PCYOX1, PDHA1, PDHB, PDHX, PDLIM1, PDLIM3, PDLIM5, PEBP1, PFKM, PFKP, PGAM1, PGAM2, PGK1, PGM1, PGM5, PHB1, PHB2, PHPT1, PKM, PKP2, PLEC, PLG, PLIN4, PLN, PMP2, POSTN, PPIA, PPP1R12B, PRDX1, PRDX2, PRDX3, PRDX5, PRDX6, PRELP, PRPH, PSMA1, PSMA5, PSMB5, PSMB6, PTGDS, PTGES2, PYGB, PYGM, QSOX1, RAB7A, RNH1, RPL15, RPL24, RPL29, RPL31, RPL8, RPLP2, RPS14, RPS16, RPS18, RPS19, RPS20, RPS3, RPSA, RRAS, RSU1, S100A1, S100A11, S100A13, S100A6, SAMM50, SDHA, SDHB, SELENBP1, SERPINA1, SERPINA3, SERPINB6, SERPINE2, SERPINF1, SFRP1, SGCA, SGCD, SGCG, SIAE, SLC16A7, SLC20A2, SLC25A11, SLC25A12, SLC25A13, SLC25A3, SLC25A4, SLC25A5, SLC4A1, SLMAP, SMPX, SNX3, SOD1, SOD2, SORBS1, SORBS2, SPTAN1, SPTBN1, SPTBN4, SRCIN1, SRL, SRPX, SSBP1, STOML2, SUCLA2, SUCLG1, SUCLG2, SYNM, SYNPO2L, SYPL1, TAGLN, TAGLN2, TCAP, TF, TGFBI, TGM2, THBS4, TIMP3, TINAGL1, TMEM109, TMEM143, TMEM65, TMOD1, TMSB4X, TNNC1, TNNI3, TNNT2, TOMM22, TPI1, TPM1, TPM2, TPM3, TPM4, TPP1, TST, TTN, TTR, TUBB, TUFM, TXN, TXNDC9, UBN2, UGP2, UQCRB, UQCRC1, UQCRC2, UQCRH, UQCRQ, VCAN, VCL, VCP, VDAC1, VDAC2, VDAC3, VIM, VTN, WARS1, WDR1, XIRP1, YBX1, YWHAE, YWHAG

Column: mmc3.xlsx-ATTR1-6-Gene_names
Genes (608): ABAT, ABLIM1, ACAA2, ACADM, ACADS, ACADSB, ACADVL, ACAT1, ACO1, ACO2, ACOT9, ACSL1, ACTA1, ACTN1, ACTN2, ACTN4, ACTR2, ADAMTS1, ADPRHL1, AGL, AIFM1, AK1, AK2, AK3, AK4, ALB, ALDH2, ALDH4A1, ALDH5A1, ALDH6A1, ALDH7A1, ALDH9A1, ALDOA, ALDOC, AMBP, ANG, ANKRD1, ANXA1, ANXA11, ANXA5, ANXA6, ANXA7, APCS, APOA1, APOA4, APOE, APOH, APOO, APOOL, ARF4, ARHGAP1, ARL6IP5, ARPC3, ARPC4, ASAH1, ATP1B1, ATP2A2, ATP5F1A, ATP5F1B, ATP5F1C, ATP5F1D, ATP5IF1, ATP5ME, ATP5MF, ATP5MG, ATP5MK, ATP5PB, ATP5PD, ATP5PF, ATP5PO, ATPAF1, ATXN7L3, BAG3, BANF1, BCAT2, BDH1, BGN, C1QBP, C3, C8A, C8G, C9, CA1, CALD1, CALU, CANX, CASQ2, CAV1, CAV2, CAVIN1, CAVIN2, CCN1, CCT6A, CCT7, CD36, CD59, CDH13, CDH2, CFH, CFHR5, CFL1, CFL2, CHCHD3, CISD1, CKB, CKM, CKMT2, CLTB, CLTC, CLU, CNN1, COA3, COL14A1, COL15A1, COL18A1, COL1A1, COL1A2, COL3A1, COL4A1, COL4A2, COL5A1, COL6A1, COL6A2, COL6A3, COL8A1, COQ6, COQ8A, COQ9, COX17, COX4I1, COX5A, COX5B, COX6B1, COX6C, COX7A1, COX7A2, COX7B, COXFA4, CPT1B, CPT2, CRAT, CRIP2, CRYAB, CRYM, CRYZ, CS, CSRP1, CSRP3, CSTB, CTNNA1, CTNNB1, CTSD, CYB5A, CYB5R1, CYB5R3, CYC1, CYCS, DBI, DCN, DCXR, DECR1, DES, DGLUCY, DLAT, DLD, DLST, DMD, DNAJB6, DPYSL2, DSP, DSTN, DUSP3, DYSF, ECH1, ECHS1, ECI1, ECI2, EEF1A2, EEF1D, EEF1G, EEF2, EFEMP1, EFEMP2, EHD2, EHD4, ELN, EMILIN1, ENO1, ENO3, ERH, ESD, ETFA, ETFB, ETFDH, FABP3, FABP4, FABP5, FAM162A, FBLN1, FBLN2, FBLN5, FBN1, FECH, FERMT2, FGA, FGB, FGG, FH, FHL1, FHL2, FIS1, FKBP1A, FLNA, FLNC, FN1, FTH1, FUNDC2, GANAB, GAPDH, GLO1, GNB1, GNG12, GOT1, GOT2, GPD1L, GPI, GRHPR, GSN, GSR, GSTK1, GSTO1, GSTP1, GYG1, GYS1, H1-0, H4C1, HADH, HADHA, HADHB, HAGH, HAPLN1, HBA1, HBB, HBD, HIBADH, HIBCH, HK1, HNRNPA2B1, HNRNPA3, HNRNPK, HNRNPU, HP, HPX, HRC, HRNR, HSD17B10, HSD17B4, HSDL2, HSP90AA1, HSP90AB1, HSP90B1, HSPA5, HSPA6, HSPA8, HSPA9, HSPB1, HSPB2, HSPB6, HSPB7, HSPB8, HSPD1, HSPE1, HSPG2, HTRA1, IARS2, IDH2, IDH3A, IDH3B, IMMT, ITIH1, ITIH2, ITIH3, ITIH4, IVD, JUP, KCNIP3, KGD4, KRT1, KRT10, KRT15, KRT2, KRT5, KRT9, LAMA2, LAMA4, LAMA5, LAMB1, LAMB2, LAMC1, LBP, LDB3, LDHA, LDHB, LGALS1, LMNA, LONP1, LRPPRC, LTBP2, LUM, LYZ, MACROD1, MAOA, MAOB, MAP4, MAPK1, MB, MCCC1, MCCC2, MDH1, MDH2, MDK, MECR, MFAP5, MFGE8, MGST3, MIF, MPC2, MT-ATP6, MT-CO1, MT-CO2, MT-CO3, MT-CYB, MT-ND2, MT-ND5, MTCH2, MTX2, MUSTN1, MXRA7, MYBPC3, MYH11, MYH13, MYH3, MYH6, MYH7, MYH9, MYL2, MYL3, MYL4, MYL5, MYL6, MYO1C, MYOM1, MYOM2, MYOM3, MYOZ2, NACA, NAXE, NDUFA10, NDUFA11, NDUFA12, NDUFA13, NDUFA2, NDUFA5, NDUFA6, NDUFA7, NDUFA8, NDUFA9, NDUFAB1, NDUFB1, NDUFB10, NDUFB11, NDUFB3, NDUFB4, NDUFB6, NDUFB7, NDUFB8, NDUFB9, NDUFC2, NDUFS1, NDUFS2, NDUFS3, NDUFS4, NDUFS5, NDUFS6, NDUFS7, NDUFS8, NDUFV1, NDUFV2, NEBL, NES, NID1, NID2, NIPSNAP2, NIPSNAP3B, NNT, NPPA, OCIAD1, OGDH, OGN, OPA1, OR6N2, ORM1, OXCT1, P4HB, PARK7, PCBP2, PCCA, PCMT1, PCOLCE2, PCYOX1, PDHA1, PDHB, PDHX, PDIA3, PDIA6, PDLIM1, PDLIM3, PDLIM5, PEBP1, PFKM, PFKP, PFN1, PGAM2, PGK1, PGM1, PGM5, PGRMC2, PHB1, PHB2, PITRM1, PKM, PKP2, PLEC, PLG, PLIN4, PLN, PMP2, PMVK, POSTN, PPIA, PPIB, PPP1R12B, PPP1R12C, PPP2R1A, PRDX1, PRDX2, PRDX3, PRDX5, PRDX6, PRELP, PRKAR1A, PRKCSH, PRPH, PSMA1, PSMA5, PSMB5, PSMB6, PSMB7, PSMC5, PSMD9, PTGES2, PTX3, PUS7, PXDN, PYGB, QSOX1, RAB2A, RDH13, RNH1, RPL11, RPL15, RPL21, RPL24, RPL29, RPL31, RPL35, RPL35A, RPL4, RPL7, RPL8, RPS14, RPS16, RPS18, RPS19, RPS3, RPS3A, RPS4X, RPS8, RPSA, RRAS, RRAS2, RSU1, S100A1, S100A11, S100A13, S100A4, S100A6, SAMM50, SDHA, SDHB, SERPINA1, SERPINA3, SERPINB6, SERPINE2, SERPINH1, SFN, SFPQ, SGCA, SGCB, SGCD, SGCG, SIAE, SIRT5, SLC25A11, SLC25A12, SLC25A13, SLC25A3, SLC25A4, SLC25A5, SLMAP, SMOC2, SMPX, SNTA1, SOD1, SOD2, SOD3, SORBS1, SORBS2, SPECC1, SPTAN1, SPTBN1, SRL, SRPX, SSBP1, STOML2, SUB1, SUCLA2, SUCLG1, SUCLG2, SUGT1, SYNM, SYNPO, SYNPO2L, TAGLN, TAGLN2, TAX1BP3, TCAP, TEKT5, TF, TGFBI, TGM2, THBS4, THSD4, TIMM8A, TIMP3, TINAGL1, TLN1, TMEM109, TMEM143, TMEM65, TMOD1, TMSB10, TMSB4X, TNC, TNNC1, TNNI3, TNNT2, TNXB, TPI1, TPM1, TPM2, TPM3, TPM4, TPP1, TRAP1, TST, TTN, TTR, TUBA4A, TUBB, TUBB3, TUFM, TXN, UBA1, UGP2, UNC45B, UQCR10, UQCRB, UQCRC1, UQCRC2, UQCRH, UQCRQ, VAMP3, VCAN, VCL, VCP, VDAC1, VDAC2, VDAC3, VIM, VTN, WDR1, XIRP1, YBX1, YBX3, YWHAE, YWHAG, YWHAZ

Column: mmc3.xlsx-ATTR1-7-Gene_names
Genes (504): A2M, ABLIM1, ACAA2, ACADL, ACADM, ACADVL, ACAT1, ACO2, ACSL1, ACTA1, ACTN1, ACTN2, ACTN4, ADAMTS1, AFG3L2, AHNAK, AIFM1, AK1, AK3, AK4, ALB, ALDH2, ALDH5A1, ALDOA, ALDOC, AMBP, ANG, ANK1, ANXA1, ANXA5, ANXA6, ANXA7, AOC3, APCS, APOA1, APOA4, APOE, APOH, APOOL, ARHGAP44, ASAH1, ATP2A2, ATP5F1A, ATP5F1B, ATP5F1C, ATP5F1D, ATP5IF1, ATP5ME, ATP5MF, ATP5MG, ATP5PB, ATP5PD, ATP5PF, ATP5PO, B3GLCT, BAIAP2, BCAM, BCKDHA, BCL2L13, BGN, BSG, C1QA, C1QB, C1QBP, C1QC, C1QTNF5, C3, C8A, C8B, C8G, C9, CALML5, CALU, CAMK1D, CAMK2D, CANX, CASQ2, CAV1, CAVIN1, CAVIN2, CAVIN4, CCDC141, CCDC7, CCDC80, CCN1, CCT6A, CD36, CD59, CDH1, CDH13, CDH2, CFB, CFH, CFHR1, CFHR5, CFL1, CHCHD3, CILP, CIT, CKB, CKM, CKMT2, CLEC3B, CLTC, CLU, COL12A1, COL14A1, COL15A1, COL18A1, COL1A1, COL1A2, COL28A1, COL3A1, COL4A1, COL4A2, COL5A1, COL6A1, COL6A2, COL6A3, COL6A6, COQ8A, COQ9, COX4I1, COX5A, COX5B, COX6C, COX7A1, COXFA4, CPA3, CPB2, CPT1B, CRAT, CRIP2, CRYAB, CS, CSRP3, CTNNA1, CTNNA3, CTNNB1, CTSD, CTSG, CYB5R1, CYB5R3, CYC1, CYCS, DBN1, DBT, DCN, DCXR, DDOST, DECR1, DES, DGLUCY, DLAT, DLD, DLST, DMD, DSP, DSTN, ECH1, ECHS1, ECI1, ECI2, EEF1D, EHD4, EMILIN1, EMILIN2, ENO1, ENO3, ENTPD5, ETFA, ETFB, ETFDH, F10, F9, FABP3, FABP5, FAU, FBLN1, FBLN2, FBN1, FGA, FGB, FGG, FH, FHL1, FHL2, FKBP3, FLNA, FLNC, FLT1, FN1, GAPDH, GOT1, GOT2, GPC1, GPD1L, GPI, GPX3, GSN, GSTK1, GSTP1, GUCY2D, H1-0, H1-4, H4C1, HADH, HADHA, HADHB, HBA1, HBB, HBD, HIBADH, HIBCH, HK1, HNRNPA2B1, HNRNPK, HNRNPM, HNRNPR, HNRNPU, HRC, HRG, HSD17B10, HSDL2, HSP90AA1, HSP90AB1, HSP90B1, HSPA5, HSPA8, HSPA9, HSPB1, HSPB2, HSPB6, HSPB7, HSPB8, HSPD1, HSPE1, HSPG2, HTRA3, IDH2, IDH3A, IDH3B, IGFBP5, IKBIP, IMMT, ISOC1, ITGB1, ITIH1, ITIH2, ITIH4, JUP, KCNIP3, KGD4, KIF20B, KLKB1, KPNB1, KRT1, KRT10, KRT2, KRT5, KRT9, LAMA2, LAMA4, LAMA5, LAMB1, LAMB2, LAMC1, LAMTOR1, LBP, LDB3, LDHA, LDHB, LGALS1, LMNA, LMNB2, LPL, LRP1, LRPPRC, LUM, LYZ, MAOB, MAP3K19, MAP4, MB, MBNL1, MCCC2, MDH1, MDH2, MDK, MEIOC, MLIP, MSN, MT-CO2, MYBPC3, MYH13, MYH3, MYH6, MYH7, MYH9, MYL2, MYL3, MYL4, MYL5, MYO1C, MYOC, MYOM1, MYOM2, MYOM3, MYOZ2, NDNF, NDUFA10, NDUFA12, NDUFA13, NDUFA5, NDUFA7, NDUFA8, NDUFA9, NDUFAB1, NDUFB10, NDUFB4, NDUFB5, NDUFB6, NDUFB8, NDUFB9, NDUFS1, NDUFS3, NDUFS4, NDUFS5, NDUFS6, NDUFS7, NDUFS8, NDUFV1, NDUFV2, NEBL, NES, NID1, NID2, NIPSNAP2, NIPSNAP3B, NLRC5, NNT, NRAP, NTN1, NUCLEOLIN, OGDH, OGN, OLFML3, OPA1, OPTN, OR6N2, OXCT1, P4HB, PACSIN3, PARK7, PCBP1, PCCB, PCMT1, PCOLCE, PCOLCE2, PDHA1, PDHB, PDHX, PDIA3, PDIA6, PDLIM1, PDLIM3, PDLIM5, PEBP1, PFKM, PGK1, PGM1, PGM5, PGRMC2, PHB1, PHB2, PKM, PKP1, PKP2, PLA2G2A, PLEC, PLG, PLIN4, PLN, PPIA, PPP1R12B, PRDX1, PRDX2, PRDX3, PRDX6, PRELP, PRKCSH, PSMA1, PTGDS, PYGB, PYGM, QSOX1, QTRT1, RAN, RDX, RPL11, RPL24, RPL26, RPL31, RPL4, RPL8, RPS14, RPS16, RPS18, RPS19, RPS28, RPS3A, RPS4X, RPSA, RRAS, S100A1, S100A6, SDHA, SDHB, SELENBP1, SEMA3B, SERPINA1, SERPINA3, SERPINA4, SERPINC1, SERPINE2, SERPINF1, SFRP1, SGCD, SGCG, SLC20A2, SLC25A11, SLC25A12, SLC25A13, SLC25A3, SLC25A4, SLC4A1, SLIT2, SLMAP, SMOC2, SNTA1, SOD2, SORBS1, SORBS2, SPATS2, SPTA1, SPTAN1, SPTB, SPTBN1, SRL, SRPX, SUCLA2, SUCLG1, SUCLG2, SYNM, SYNPO, SYNPO2, SYNPO2L, TAGLN2, TAOK1, TCAP, TF, TGFBI, TGM2, THSD4, TINAGL1, TLN1, TLN2, TMEM109, TMOD1, TNNC1, TNNI3, TNNT2, TNS1, TNXB, TPI1, TPM1, TPM2, TPM3, TTN, TTR, TUBA8, TUBB, TUFM, TXN, UBN2, UQCRB, UQCRC1, UQCRC2, UQCRQ, VAMP3, VAT1, VCAN, VCL, VCP, VDAC1, VDAC2, VIM, VTA1, VTN, WDR1, XIRP1, YBX1, YWHAE, YWHAG

Column: mmc3.xlsx-ATTR1-8-Gene_names
Genes (591): ABAT, ABLIM1, ACAA2, ACADM, ACADS, ACADSB, ACADVL, ACAT1, ACO1, ACO2, ACOT9, ACP1, ACSL1, ACSS1, ACTA1, ACTC1, ACTN1, ACTN2, ACTN4, ACTR2, ADAMTS1, ADH5, ADPRHL1, AFG3L2, AGL, AHNAK, AIFM1, AK1, AK2, AK3, AK4, ALAD, ALB, ALDH2, ALDH4A1, ALDH5A1, ALDH6A1, ALDH7A1, ALDOA, ALDOC, AMBP, ANG, ANKRD1, ANKRD2, ANXA1, ANXA11, ANXA5, ANXA6, ANXA7, APCS, APOA1, APOA4, APOE, APOH, APOOL, APPL1, ARL6IP5, ASAH1, ASPN, ATP1B1, ATP2A2, ATP5F1A, ATP5F1B, ATP5F1C, ATP5F1D, ATP5ME, ATP5MF, ATP5MG, ATP5PB, ATP5PD, ATP5PF, ATP5PO, B3GLCT, BAG3, BCAM, BCAT2, BCKDHA, BCKDK, BCL2L13, BDH1, BGN, BLVRB, C16orf96, C1QA, C1QBP, C1QTNF5, C3, C8A, C9, CALD1, CALML5, CALU, CAMK2D, CANX, CAPZB, CASQ2, CAV1, CAVIN1, CAVIN2, CCDC80, CCT7, CD36, CDH13, CDH2, CDS2, CEP95, CFH, CFHR1, CFL1, CFL2, CFTR, CHCHD3, CISD1, CKB, CKM, CKMT2, CLTC, CLU, CMBL, COA3, COL12A1, COL14A1, COL15A1, COL18A1, COL1A1, COL1A2, COL4A2, COL5A1, COL6A1, COL6A2, COL6A3, COL8A1, COQ6, COQ8A, COQ9, COX4I1, COX5A, COX5B, COX6B1, COX6C, COX7A1, COX7A2, COXFA4, CPB2, CPT1B, CRAT, CRIP2, CRYAB, CRYM, CRYZ, CS, CSRP3, CSTB, CTNNA1, CTNNA3, CTNNB1, CTSD, CTSG, CYB5A, CYB5B, CYB5R1, CYB5R3, CYC1, CYCS, DBI, DBT, DCN, DCXR, DDX1, DECR1, DES, DLAT, DLD, DLST, DMD, DPYSL2, DSP, DUSP3, DYNC1H1, DYNC1I2, DYSF, ECH1, ECHS1, ECI1, ECI2, EEF1D, EEF1G, EEF2, EHD2, EHD4, EIF5, ELN, EMILIN1, ENO1, ENO3, ESD, ETFA, ETFB, ETFDH, F2, F9, FABP3, FABP5, FAM81A, FBLN1, FBLN2, FBN1, FECH, FGA, FGB, FGG, FH, FHL1, FHL2, FIS1, FLNA, FLNC, FN1, GANAB, GAPDH, GCDH, GDI1, GDI2, GOT1, GOT2, GPC1, GPD1L, GPI, GSN, GSTK1, GSTM2, GSTP1, GYG1, GYS1, H4C1, HADH, HADHA, HADHB, HBA1, HBB, HBD, HECTD4, HIBADH, HINT2, HK1, HNRNPA2B1, HNRNPA3, HNRNPK, HPX, HRC, HSP90AA1, HSP90AB1, HSP90B1, HSPA2, HSPA5, HSPA8, HSPA9, HSPB1, HSPB2, HSPB6, HSPB7, HSPD1, HSPE1, HSPG2, HTRA1, IDH2, IDH3A, IDH3B, IGFALS, IGFBP7, IL16, ILK, IMMT, ISOC1, ITIH1, ITIH2, IVD, JUP, KGD4, KIF20B, KNG1, KRT1, KRT10, KRT14, KRT16, KRT17, KRT2, KRT5, KRT6A, KRT6B, KRT6C, KRT9, LAMA2, LAMA4, LAMA5, LAMB1, LAMB2, LAMC1, LAP3, LASP1, LBP, LDB3, LDHA, LDHB, LDHD, LFNG, LGALS1, LGALS3, LGALS3BP, LMNA, LRPPRC, LRRC47, LUM, MACO1, MACROD1, MAOA, MAOB, MAP4, MARCKS, MB, MCCC1, MCCC2, MDH1, MDH2, MFAP4, MFGE8, MGST3, MIF, MLIP, MPC2, MSN, MT-CO2, MTCH2, MXRA7, MYBPC3, MYH10, MYH13, MYH3, MYH6, MYH7, MYH9, MYL2, MYL3, MYL5, MYL6, MYOM1, MYOM2, MYOM3, MYOZ2, MYPN, NACA, NDRG2, NDUFA10, NDUFA12, NDUFA13, NDUFA2, NDUFA5, NDUFA6, NDUFA7, NDUFA8, NDUFA9, NDUFAB1, NDUFB1, NDUFB10, NDUFB11, NDUFB4, NDUFB5, NDUFB6, NDUFB8, NDUFB9, NDUFC2, NDUFS1, NDUFS2, NDUFS3, NDUFS4, NDUFS5, NDUFS7, NDUFS8, NDUFV1, NDUFV2, NDUFV3, NEBL, NES, NFS1, NHLRC2, NIBAN1, NID1, NID2, NIPSNAP2, NLRX1, NNT, NPM1, NRAP, NUF2, OBSCN, OGDH, OPA1, OXCT1, P4HB, PACSIN3, PAFAH1B2, PALMD, PARK7, PCBD2, PCBP1, PCCA, PCMT1, PCOLCE, PCOLCE2, PDCD6IP, PDHA1, PDHB, PDHX, PDIA3, PDIA6, PDLIM1, PDLIM3, PDLIM5, PEBP1, PFKM, PFKP, PFN1, PGK1, PGM1, PGM5, PGRMC2, PHB1, PHB2, PKM, PKP2, PLEC, PLG, PLN, PODN, POLR1E, POSTN, PPIA, PPIF, PPP1R12C, PRDX1, PRDX2, PRDX3, PRDX5, PRDX6, PRELP, PRKAR1A, PSAP, PSMD2, PTGDS, PTGES2, PXDN, PYGB, PYGM, QSOX1, RAN, RBM3, RDH13, REEP5, RPL10, RPL13, RPL14, RPL17, RPL19, RPL24, RPL29, RPL31, RPL7A, RPN1, RPS16, RPS19, RPS3, RPS5, RPS7, RPS8, RPSA, RSU1, RTRAF, RYR2, S100A1, S100A10, SAMM50, SARS2, SDHA, SDHB, SEC22B, SEMA3C, SERPINA1, SERPINA3, SERPINC1, SERPINE2, SERPINF1, SERPINH1, SFRP1, SGCA, SGCB, SGCD, SGCG, SH3BGR, SIRT3, SIRT5, SLC25A11, SLC25A12, SLC25A13, SLC25A3, SLC25A4, SLC25A5, SLC25A6, SLC4A1, SLMAP, SMOC2, SMPX, SMYD1, SNTA1, SOD2, SOD3, SORBS1, SORBS2, SPON1, SPTAN1, SPTB, SPTBN1, SRL, SRPX, SSBP1, STOM, SUCLA2, SUCLG1, SUCLG2, SYNM, SYNPO, SYNPO2, SYNPO2L, TAGLN2, TAX1BP3, TCAP, TF, TGFBI, TGM2, THSD4, TIMM13, TIMP3, TINAGL1, TLN1, TMED9, TMOD1, TMSB10, TNC, TNNC1, TNNI3, TNNT2, TNXB, TOP1, TPI1, TPM1, TPM3, TPM4, TPP1, TPT1, TST, TTN, TTR, TUBA4A, TUBA8, TUBB, TUBB6, TUFM, TXN, UBA1, UGP2, UNC45B, UQCRB, UQCRC1, UQCRC2, UQCRFS1, UQCRH, UQCRQ, VCL, VCP, VDAC1, VDAC2, VDAC3, VIM, VTN, WARS1, WDR1, XIRP1, YWHAE, YWHAG, YWHAQ, YWHAZ, ZSWIM3

Column: mmc3.xlsx-ATTR1-9-Gene_names
Genes (509): AAMDC, ABLIM1, ACAA2, ACADM, ACADS, ACADSB, ACADVL, ACAT1, ACO1, ACO2, ACOT13, ACOT9, ACSL1, ACTA1, ACTN1, ACTN2, ACTN4, ADAMTS1, ADPRHL1, AFG3L2, AHNAK, AIFM1, AK1, AK3, AK4, ALB, ALDH2, ALDH4A1, ALDH5A1, ALDH6A1, ALDH7A1, ALDOA, ALDOC, ALOX12, AMBP, ANG, ANKRD1, ANXA1, ANXA11, ANXA5, ANXA6, APCS, APOA1, APOA4, APOE, APOOL, ARPC3, ASAH1, ATP1A1, ATP1A3, ATP2A2, ATP5F1A, ATP5F1B, ATP5F1C, ATP5F1D, ATP5IF1, ATP5ME, ATP5MF, ATP5MG, ATP5PB, ATP5PD, ATP5PF, ATP5PO, BCKDHA, BCL2L13, BDH1, BGN, BLVRB, BZW2, C1QBP, C1QC, C1orf87, C3, C6orf89, C9, CALD1, CALML5, CAMK2B, CANX, CASQ2, CAV1, CAVIN1, CAVIN2, CDH13, CDH2, CES2, CFH, CFHR1, CFL1, CFL2, CHCHD3, CISD1, CKB, CKM, CKMT2, CLTB, CLTC, CLU, CNDP2, COL18A1, COL1A1, COL1A2, COL3A1, COL4A1, COL4A2, COL6A1, COL6A2, COL6A3, COQ3, COQ8A, COX4I1, COX5A, COX5B, COX6B1, COX6C, COX7A1, COXFA4, CPT1B, CRAT, CRIP2, CRYAB, CRYM, CS, CSRP3, CTNNA1, CTNNA3, CTNNB1, CTSD, CTTN, CYB5A, CYB5R1, CYB5R3, CYC1, CYCS, DBI, DCN, DCXR, DECR1, DES, DGLUCY, DLAT, DLD, DLST, DMD, DNAJB6, DPYSL2, DSG2, DSP, DSTN, DTNA, DUSP3, ECH1, ECHS1, ECI1, ECI2, EEF1B2, EEF1D, EEF2, EHD4, EIF4H, EMILIN1, ENO1, ENO3, EP400, ERH, ETFA, ETFB, ETFDH, EZR, F9, FABP3, FABP5, FAU, FBLN1, FBN1, FGA, FGG, FH, FHL1, FHL2, FLNA, FLNC, FN1, FTH1, GAPDH, GDI2, GLRX5, GMEB1, GNB1, GOT1, GOT2, GPD1L, GPI, GRHPR, GSN, GSR, GSTK1, GSTP1, GUCY2D, GYG1, GYS1, H1-0, H4C1, HADH, HADHA, HADHB, HBA1, HBB, HBD, HIBADH, HIBCH, HIGD1A, HK1, HNRNPA2B1, HNRNPK, HNRNPM, HNRNPU, HP, HP1BP3, HRC, HRNR, HSD17B10, HSDL2, HSP90AA1, HSP90AB1, HSP90B1, HSPA2, HSPA5, HSPA6, HSPA8, HSPA9, HSPB1, HSPB6, HSPB7, HSPD1, HSPE1, HSPG2, IDH2, IDH3A, IDH3B, IKBIP, IMMT, ISOC1, ITIH1, JUP, KGD4, KIF20B, KRT1, KRT10, KRT14, KRT16, KRT2, KRT4, KRT5, KRT9, LAMA2, LAMA4, LAMB1, LAMB2, LAMC1, LBP, LDB3, LDHA, LDHB, LGALS1, LMNA, LRPPRC, MAOA, MAOB, MAP4, MAPK1, MARCKS, MB, MCCC1, MCCC2, MDH1, MDH2, MFGE8, MIF, MLIP, MPC1, MSN, MT-CO2, MTCH2, MXRA7, MYBPC3, MYH13, MYH14, MYH3, MYH6, MYH7, MYH9, MYL2, MYL3, MYL4, MYL5, MYLK3, MYOM1, MYOM2, MYOM3, MYOZ2, MYPN, NACA, NDUFA10, NDUFA11, NDUFA12, NDUFA13, NDUFA2, NDUFA5, NDUFA7, NDUFA8, NDUFA9, NDUFAB1, NDUFB10, NDUFB11, NDUFB3, NDUFB4, NDUFB5, NDUFB6, NDUFB7, NDUFB8, NDUFB9, NDUFS1, NDUFS2, NDUFS3, NDUFS4, NDUFS5, NDUFS6, NDUFS7, NDUFS8, NDUFV1, NDUFV2, NEBL, NES, NIBAN1, NID1, NID2, NIPSNAP2, NIPSNAP3B, NLRC5, NNT, NRAP, OBSCN, OGDH, OPA1, OR6N2, OXCT1, P4HB, PACSIN3, PALMD, PARK7, PCBD2, PCBP1, PCCB, PCMT1, PCOLCE2, PDCD5, PDHA1, PDHB, PDHX, PDIA3, PDLIM1, PDLIM3, PDLIM5, PEBP1, PFKM, PFKP, PGAM2, PGK1, PGM1, PGM5, PHB1, PHB2, PKM, PKP1, PKP2, PLEC, PLIN4, PLN, PPIA, PPP1R12B, PPP2R2A, PRDX1, PRDX2, PRDX3, PRDX5, PRDX6, PRPH, PSMA1, PSMD2, PTGDS, PYGB, PYGM, QSOX1, RAB7A, RBM10, RNH1, RPL13, RPL24, RPL27, RPL29, RPL31, RPL35, RPL8, RPLP2, RPS14, RPS19, RPS20, RPS28, RPS3, RPSA, S100A1, S100A6, S100A8, S100A9, SDHA, SDHB, SELENBP1, SERPINA3, SFN, SFPQ, SGCD, SGCG, SIRT5, SLC16A7, SLC20A2, SLC25A11, SLC25A12, SLC25A13, SLC25A3, SLFN12, SLMAP, SMOC2, SMPX, SMYD1, SOD1, SOD2, SORBS1, SORBS2, SPECC1, SPTAN1, SPTBN1, SRL, SRPX, SSBP1, STK10, STOML2, STXBP5, SUCLA2, SUCLG2, SUGT1, SVIL, SYNM, SYNPO, SYNPO2, SYNPO2L, TAGLN2, TAX1BP3, TCAP, TENT5D, TF, TGFBI, TGM2, THSD4, TIMM44, TIMM8A, TINAGL1, TLN1, TMOD1, TNNC1, TNNI3, TNNT2, TNS1, TOP1, TPI1, TPM1, TPM2, TPM3, TPM4, TRIM4, TST, TTN, TTR, TTYH2, TUBA8, TUBB, TUFM, TXN, UBA1, UBN2, UNC45B, UQCRB, UQCRC1, UQCRC2, UQCRH, UQCRQ, VCL, VCP, VDAC1, VDAC2, VIM, VPS11, VTN, WDR1, XIRP1, YBX1, YBX3, YWHAE, YWHAG
